Source: Rummagene, which extracts columns of genes from supplementary tables. Genes are given as human symbols even where the study used another organism, and not in the table's order.

Genes (88): ABCA12, ACTB, ALOX12, ALOX12B, ALOXE3, B2M, CD34, CDKN2A, CERS3, CLDN1, COL14A1, COL1A1, COL3A1, COL4A1, COL5A1, COL5A2, COL6A3, COL6A6, COL7A1, CTNNB1, DGAT2, DSC1, DSC3, DSG1, DSG3, DSP, ELF3, ELN, EZH1, EZH2, FABP4, FABP5, FAP, FBLN1, FBN1, GAPDH, GLIPR1, GRHL3, HAS1, HAS2, HAS3, HBEGF, HPRT1, IL1A, IL1B, ITGB1, IVL, KLF4, KLK10, KLK13, KLK6, KLK7, KRT13, KRT15, KRT16, KRT2, KRT4, KRT6A, KRT6B, KRT73, LOX, LOXL1, LTF, MKI67, MMP1, MMP9, NAMPT, PCNA, PPARA, PPARD, PPARG, RARA, RARB, RARG, RPL13A, SAMD9, SLC27A2, SPINK5, SPP1, SRGN, ST14, TGFBR3, TIMP2, TIMP3, TNF, TP63, TRIM16, WNT16
Column: pone.0218035.s002.xls-Average_Ct-Unnamed_1; pone.0218035.s002.xls-Average_Delta_Ct-Unnamed_1; pone.0218035.s002.xls-2_-Avg_Delta_Ct-Unnamed_1; pone.0218035.s002.xls-Fold_Change-Unnamed_1; pone.0218035.s002.xls-Fold_Regulation-Unnamed_1
Caption: biology was analyzed using a custom-designed RT2 Profiler PCR Array (Qiagen) (Table 4 and **S1 File**)  Gene expression analysis results.(XLS)  Click here for additional data file

Paper: PMC6557520
